Source: Rummagene, which extracts columns of genes from supplementary tables. Genes are given as human symbols even where the study used another organism, and not in the table's order.

Genes (5): TTN, C4A, CD14, APOD, C4B
Column: jcm-10-01180.nxml--Gene_Symbol
Caption: 2.726, APOD (FC = 1.629), C4B (FC = 1.481), and C4A (FC = 1.476) (**Table 5**)  Aqueous humor proteins associated with abnormal glaucoma hemifield testCD14APODC4BC4AIGKV2-28TTN

Genes (194): CFI, FAM3C, HP, KRT10, TPP1, HPR, AZGP1, RBM26, RTBDN, C8G, TMEM198, IGFBP7, SERPINC1, CRTAC1, APOE, SCNN1D, TTR, AHSG, APOD, EIF3I, CADM1, FBN2, PON1, C9, A1BG, ABI3BP, APOH, ITIH4, AGRN, PCSK1N, KCTD4, APOA4, APLP2, FAM171B, SLC35H1, BTD, SOD1, SERPINA4, OAF, CST3, PCOLCE, SERPINI1, LGALS3BP, PLG, AIM2, FCGBP, C1S, SCG2, ITM2B, SBNO1, RBP3, C7, AGT, CFD, HSPG2, TNRC6C, ALB, PKM, CP, CHRDL1, APLP1, CLEC3B, F12, SERPINA7, INPP1, HPX, CLSTN1, CFHR1, CHGA, IGFBP2, FN1, GAPDH, TIMP2, SPP1, HSD17B10, GC, FGG, SOD3, MFAP4, UNC45A, VGF, APOA1, FBN1, C3, OPTC, IGFBP6, LYZ, KNG1, LRG1, C8B, APOA2, RBP4, ORM1, FRZB, FRAS1, LCN1, C1R, C2, SCG3, FGB, IMPG2, RNASE4, TTF1, SEMA7A, C8A, HBA1, ARHGEF12, ATP6AP1, TTN, CPAMD8, PRELP, AFM, CUTA, TF, SERPINF2, SERPINF1, PSAP, PTGDS, COL18A1, ABCC10, MYOC, ALDH3A1, SERPINA1, GSN, TGFBI, B4GAT1, KRT5, GPX3, NPC2, SERPIND1, F2, RARRES2, PEBP1, ENPP2, SPARCL1, CTSD, EFEMP1, SPOCK1, CLU, TIMP1, ITIH2, CD14, HRG, GTF2IRD2, APP, VTN, VASN, LTBP2, ECM1, KRT2, C6, UBE3B, SERPINA3, SASH1, AGBL3, SERPING1, SERPINA6, MUC16, FETUB, WIF1, ITIH5, CDH2, CRYGS, ITIH1, PEBP4, FGA, HBB, C4A, CFH, A2M, CD22, C4B, CPE, ORM2, CFHR2, PGLYRP2, FBLN1, CFB, CHI3L1, ENO1, AMBP, C5, NT5C3B, DKK3, CDHR1, HAUS6, KRT1, TSPAN14, RNASE1, APOC3, B2M, ACTB, SPON1, LUM
Column: jcm-10-01180-s001.xlsx-Supplementary_Table-1-Symbol
Caption: Click here for additional data file

Paper: PMC8001447
